Paper: PMC13811969
Gene lists read by software from the paper's tables and supplementary files (Rummagene). Names were converted to human gene symbols, whatever the organism studied; row order is not kept.

Column: v1.xml-Table_7-Gene_name
Genes (6): SDHA SDHB SDHD SLC25A11 SDHC SDHAF2
